Paper: PMC11573838
Gene lists read by software from the paper's tables and supplementary files (Rummagene). Names were converted to human gene symbols, whatever the organism studied; row order is not kept.

Column: 40262_2024_1426_MOESM1_ESM.pdf-0-Enzyme; 40262_2024_1426_MOESM1_ESM.pdf-33-Unnamed_0
Genes (6): CYP2D6 CYP1A2 CYP2C9 CYP3A4 CYP2B6 CYP2C19
